Paper: PMC6338800
Gene lists read by software from the paper's tables and supplementary files (Rummagene). Names were converted to human gene symbols, whatever the organism studied; row order is not kept.

Column: 41467_2018_8153_MOESM9_ESM.xlsx-Sheet1-Customly_defined_basal_and_luminal_specific_gene_sets_from_publicly_available_data
Caption: A t value preranked gene set enrichment analysis**6**  Supplementary Data 6
Genes (92): ADGRG6 ADGRL4 AKR1C3 AP1S2 ASPH CACHD1 CALCRL CAV1 CAV2 CD200 CDCA7L CFI CLCA2 CLDN11 CLIC2 COL15A1 COL4A6 CPA6 CSTA CYP4B1 DEPDC7 DLC1 DNAJB4 DSC3 DSG3 DST ERG F3 FAM171B FGFR2 FILIP1L FLI1 FLRT3 GABRP GAD1 GJA1 GPM6A HLA-DRB4 HOXD10 IFFO2 JAM2 KRT13 KRT16 KRTAP3-1 LAMB1 LY96 MCC MCTP1 MECOM MEF2C MEIS2 MEOX1 MEST MID1 MMRN1 MSRB3 NEURL1B NRXN3 NTN4 OLFM4 PCDH7 PEG10 PKIG PLCXD2 PLS3 PMP22 POSTN PTPRZ1 RAPGEF4 RARB RASSF10 RBMS3 RHOJ RNF128 RUNDC3B SCUBE2 SELP SERPINE1 SLC14A1 SOX2 SOX7 STOX2 TCF4 TEK TGFB2 TIAM1 TP63 TSPAN2 USP31 VCAM1 VCAN ZEB1

Column: 41467_2018_8153_MOESM9_ESM.xlsx-Sheet1-Unnamed_1
Caption: A t value preranked gene set enrichment analysis**6**  Supplementary Data 6
Genes (83): ABAT ACADL ACSL1 AFF3 AGXT AOC1 ATP6V0E2 ATP8B4 CALCA CCK CD38 CD3D CD69 CDH26 CLGN COBL COBLL1 CPLX3 CPM CPNE4 CROT CWH43 CXCR4 CYTIP DPP4 DPYS DSC2 EMB ENPP5 FAM3B GLB1L3 GLIPR2 GNG4 GNMT GPR171 GPR65 H4C8 HGD HMGCS2 HSD17B6 ICOS IFNG IL7R KIF1A KLRB1 KRTAP3-2 LCP1 LSAMP MESP1 MGST1 MT1M MYBPC1 NAAA OPRK1 PEBP4 PLPP6 POTEM PPM1E PPM1H PRIM2 PTPRC RAB3B RFPL2 RGS1 RGS20 RLN2 SAMSN1 SBSN SERPINA3 SH3GL2 SLC18A2 SLC22A1 SLC22A3 SLC25A18 SLC44A4 SLC6A14 SPOCK1 STEAP4 STYK1 SYTL2 TMC5 TTC39A XCL1

Column: 41467_2018_8153_MOESM9_ESM.xlsx-Sheet1-Unnamed_2
Caption: A t value preranked gene set enrichment analysis**6**  Supplementary Data 6
Genes (95): ADAMTSL5 ADGRL4 ANXA8 ANXA8L1 ARHGAP25 ARK2C ATP6V0A4 ATP6V0D2 BCL11B BMP7 BNC1 CAV1 CCND2 CDH13 CLDN11 CLMB CLVS2 COL17A1 COL4A5 COL4A6 COL7A1 CSMD2 CSPG4 CSTA CYYR1 DEPDC7 DLK2 DUSP7 E2F7 EPGN EREG EVA1A FAT2 FAT3 FGFR3 FLRT2 FOXI1 GJB5 GJB6 GSDME HAS2 HCAR3 HMGA2 IFNA1 IFNE IGFBP6 IL1B INKA1 INSYN2B ITGB4 KCNJ15 KCNJ5 KCNQ5 KRT5 KRT9 LRP4 LTBP2 MARVELD1 MMP13 MYCT1 NGFR NIPAL4 NOTCH4 P2RY2 PDE1C PDPN PHYHIP PLCH2 PLTP PSG5 PTPRQ PTPRZ1 RAB38 RADX ROBO2 S100A2 S1PR5 SACK1C SERPINB13 SERPINB5 SLC38A5 SPP1 TIMP3 TLL1 TMEM204 TNS4 TP63 UCN2 VSNL1 WIF1 WNT10A WNT7A ZBED2 ZFPM2 ZNF488

Column: 41467_2018_8153_MOESM9_ESM.xlsx-Sheet1-Unnamed_3
Caption: A t value preranked gene set enrichment analysis**6**  Supplementary Data 6
Genes (98): ACP3 ADGRV1 AFF3 ALOX15B BAALC BNIP5 C2 C2orf72 CALCA CCK CD177 CD38 CFB CHI3L2 CHRNA2 CLDN3 CLGN CNTNAP2 COL25A1 COL9A1 CP CPB1 CPLX3 CPNE4 CTNND2 CWH43 CYP2A6 DLL4 DNAJC12 DPP4 DTNA EEF1A2 ELOVL2 FOLH1 GLYATL1 GP2 GSTA1 HMGCS2 KLK2 KLK3 KLK4 KRTAP13-2 LMAN1L LSAMP LUZP2 MSMB MT1F MT1G MT1H MUC2 MUC5B MYBPC1 NEFH NELL1 NPY OR51E2 ORM1 ORM2 PEBP4 PIGR PIP PKNOX2 PLA2G2A POTEG POTEH PPM1H PTPRD RANBP3L RFLNA RIMS1 RLN1 SBSN SCGB3A1 SERPINA3 SFTPA2 SHC4 SI SLC15A1 SLC18A2 SLC25A18 SLC26A4 SLC45A3 SLC5A8 SPINK1 SPON2 STEAP4 SYT7 TAC1 TARP TBXAS1 TFF1 TMEFF2 TMEM132D TMEM26 TNFRSF11B TRIM58 TRPV6 UNC5D

Column: 41467_2018_8153_MOESM9_ESM.xlsx-Sheet1-Unnamed_4
Caption: A t value preranked gene set enrichment analysis**6**  Supplementary Data 6
Genes (91): ADAMTS1 ADAMTS15 AMOTL1 BNC1 CDH11 CDH13 CLMB COL17A1 COL4A6 COL7A1 COL8A2 CSPG4 CSTA CTSC DEPDC7 DKK3 DSE DUSP7 E2F7 EPHB1 EREG EVA1A FBN2 FERMT1 FEZ1 FHL1 FLRT3 FSCN1 G0S2 GJB5 GSDME HAS2 HMGA2 IGFBP6 IGFBP7 IL13RA2 IL1A IL33 INHBA ITGA6 JAG2 JAM3 KCNJ15 KCNMA1 KCNQ5 KIAA1549L KIRREL1 KISS1 KRT14 KRT5 KRT6A LAMA3 LGALS1 LRRC8C LTBP2 MARVELD1 MMP1 MMP10 MMP3 MSRB3 NAV3 NGFR NOTCH4 NRCAM NRG1 NUAK1 P2RY2 PARD6G PDPN PDZD2 PROCR RAB38 SAMD5 SEMA6D SERPINE1 SFRP1 SLC16A7 SLC9B2 SLIT2 TAGLN TIMP3 TNC TNS4 TP63 TPM2 TSLP TWIST2 UCHL1 VCAN VSNL1 ZBED2

Column: 41467_2018_8153_MOESM9_ESM.xlsx-Sheet1-Unnamed_5
Caption: A t value preranked gene set enrichment analysis**6**  Supplementary Data 6
Genes (86): ACP3 AGR2 AGR3 ALOX5 ARHGAP6 AZGP1 B3GNT7 BPIFB1 CAPN8 CCL28 CFB CFTR CLDN10 CLDN3 CP CPNE4 CRISP3 CSGALNACT1 CX3CL1 DNAJC12 ELAPOR1 ERP27 FAM3B FAM3D FBP1 GDF15 GPR160 HLA-DMA HLA-DPA1 HLA-DRA HMGCS2 KCNN2 KLK2 KLK3 KMO KRT20 LIPH LTF MB MGP MSMB MUC5AC NEFH NPY OLFM4 OR51E2 PDZK1IP1 PIGR PLA2G2A PPP1R9A PROM1 PSCA RARRES1 RASEF SCGB1A1 SCGB2A1 SCGB3A1 SCIN SCUBE2 SELENBP1 SERPINA3 SLC15A2 SLC26A4 SLC34A2 SLC4A4 SLC5A1 SLC6A14 SMIM31 SORBS2 SPINK1 STEAP4 SYTL2 TF TFF1 TMC5 TMEM178A TMPRSS2 TOX3 TRIM31 TRPM8 TSPAN8 UPK1A VGLL1 VNN1 VNN2 VTCN1

Column: 41467_2018_8153_MOESM9_ESM.xlsx-Sheet1-Unnamed_6
Caption: A t value preranked gene set enrichment analysis**6**  Supplementary Data 6
Genes (90): AXL BMP7 BNC1 CAV1 CCND2 CDH13 CFH CHST6 CLCA4 CLDN11 CLEC2B COL17A1 COL4A6 CPA6 CRYBG2 CTSC CYP4B1 DKK3 DSG3 EDARADD EREG FHL1 FOLR1 FOXE1 FST GJB6 GPNMB HAS2 HMGA2 IGFBP3 IGFBP6 IL18 IL1B INHBA INPP5D KCNJ15 KCNQ5 KRT13 KRT4 KRT5 LRP4 LSP1 LTBP2 LY6D MEIS1 MSRB3 MUC15 MYL9 NIPAL4 NOTCH4 NRG2 OLFML2A P2RY2 PADI1 PCDH7 PDPN PHLDA1 PHYHIP PITX1 PLS3 PLTP RAB38 RASSF10 RNASE7 S100A8 SCEL SCGB1A1 SEMA3F SERPINB13 SERPINB2 SERPINB5 SLAMF7 SLITRK6 SPMIP8 SPRR1A SPRR1B SPRR3 ST6GALNAC4 SYNPO2 TIMP3 TNC TNS4 TP63 TPRG1 TRIM31 VGLL1 VSNL1 WNT10A ZBED2 ZNF488

Column: 41467_2018_8153_MOESM9_ESM.xlsx-Sheet1-Unnamed_7
Caption: A t value preranked gene set enrichment analysis**6**  Supplementary Data 6
Genes (83): ACP3 ALOX15B ANKRD36C ANO7 AOC1 ARHGEF38 ASRGL1 BAALC BMPR1B CCK CD177 CD38 CEMIP CFB CLGN CNTNAP2 COL25A1 CPE CPLX3 CPNE4 CWH43 DNAJC12 DPP4 ELAPOR1 ELOVL2 FGF13 FOLH1 GABRG3 GLB1L3 GNG4 GP2 GREM1 GYG2 HGD HMGCS2 IL38 KLK2 KLK3 KLK4 KRTAP3-3 KRTAP4-4 LCP1 LRRC31 LSAMP MAF MEGF10 MSMB MUC3A MUC5AC MYBPC1 NEFH NELL1 NPTX2 NPY OR51E2 PEBP4 PKNOX2 PLA2G2A PLIN1 PPM1H PTN RANBP3L RBP4 RIMS2 RLN1 SBSN SERPINA3 SFMBT2 SH3GL2 SI SLC15A1 SLC26A4 SPINK1 SPOCK1 STEAP4 SYT7 TAC1 TGM4 TMC5 TMEFF2 UNC5C UTS2 ZYG11A

Column: 41467_2018_8153_MOESM10_ESM.xlsx-Figure8e-Fig_8e; 41467_2018_8153_MOESM10_ESM.xlsx-Figure9e-Fig_9e
Caption: evidences a significant decreasing trend along basal–luminal transition. ∗∗p < 0.01; ∗∗∗∗p < 0.0001. **Source data**  Source Data
Genes (8): CCL5 IFI27 IFIT3 IRF7 ISG15 ISG20 OAS2 OAS3

Column: 41467_2018_8153_MOESM10_ESM.xlsx-Supplementary_Figure5c-Supplementary_Figure_5c
Caption: evidences a significant decreasing trend along basal–luminal transition. ∗∗p < 0.01; ∗∗∗∗p < 0.0001. **Source data**  Source Data
Genes (5): IRF7 KRT14 KRT18 KRT5 KRT8

Column: 41467_2018_8153_MOESM10_ESM.xlsx-Supplementary_Figure6a-Supplementary_Figure_6a
Caption: evidences a significant decreasing trend along basal–luminal transition. ∗∗p < 0.01; ∗∗∗∗p < 0.0001. **Source data**  Source Data
Genes (15): CCL5 HELZ2 IFI27 IFI6 IFIH1 IFIT2 IRF7 ISG15 MX1 OAS2 OAS3 OASL PARP10 PARP9 SAMD9

Column: 41467_2018_8153_MOESM4_ESM.xlsx-Sheet1-LEADR-related_gene_sets_and_signatures
Caption: mostly depending on subcellular localization and the nature of molecular interactors (DNA, RNA, and proteins)3**1**  Supplementary Data 1
Genes (131): ACTA2 ADAM19 ADAM8 ADGRG1 AGR2 ANGPTL4 ANKRD22 ANO1 ATOSA BTG2 CCDC9B CCL5 CCNE1 CD70 CDKN1A CDKN2B CEL CLCA2 CLDN1 CYBA CYP1A1 CYSRT1 DAPK1 EPSTI1 FGGY FICD FOXA1 GBP1 GCHFR GDF15 GRAMD2B GRHL3 H1-2 H2AC20 H2AC6 H2AJ H2BC11 H2BC12 H2BC21 H2BC5 H3C4 H3C7 H4C8 HAS3 HBEGF HELZ2 HERC5 HERC6 HES4 HSPA4L IFI27 IFI27L1 IFI44L IFI6 IFIH1 IFIT2 IFIT3 IL6 IRF7 IRF9 ISG15 ISG20 KRT80 LACTB2 LAMP3 LCE1B LRATD2 MAFB MAFF MBNL2 MR1 MX1 MXD1 MYBPHL MYD88 MYO5C NEU1 NFASC NFKBIZ NINJ1 OAS1 OAS2 OAS3 OASL OCLN OLR1 PARP10 PARP14 PARP9 PHPT1 PI3 PLAAT4 PLAC8 PLAT PLAUR POLD4 PRSS22 PTGES RAET1G RETREG1 RGS2 RIGI RNASE7 RRM2B S100A3 SAA1 SAMD9 SERPINB1 SESN1 SLPI SP110 SPATA18 SUGCT TACSTD2 TAP1 TDRD7 TENT5A TIMP2 TMEM62 TNFRSF14 TNFSF10 TP53I3 TP53INP1 TRIM22 TRIM38 TRIM5 TRIML2 TTC32 UBE2L6 ULBP2 ZNF750

Column: 41467_2018_8153_MOESM4_ESM.xlsx-Sheet1-Unnamed_1
Caption: mostly depending on subcellular localization and the nature of molecular interactors (DNA, RNA, and proteins)3**1**  Supplementary Data 1
Genes (23): ALDH1A2 ARB2A ATP8B2 BGN CAMKMT CERK ELOVL6 FLNA FOXM1 FST GJB6 GRWD1 KRT14 KRT5 RIOX2 SEH1L SELENON SH3PXD2A SKA3 SMYD3 SNCA TSC22D3 ZNF395

Column: 41467_2018_8153_MOESM4_ESM.xlsx-Sheet1-Unnamed_2
Caption: mostly depending on subcellular localization and the nature of molecular interactors (DNA, RNA, and proteins)3**1**  Supplementary Data 1
Genes (38): CCL5 EPSTI1 HAS3 HELZ2 HERC5 HERC6 IFI27 IFI44L IFI6 IFIH1 IFIT2 IFIT3 IL6 IRF7 IRF9 ISG15 ISG20 LAMP3 MX1 MXD1 MYD88 OAS1 OAS2 OAS3 OASL PARP10 PARP14 PARP9 PLAAT4 RIGI SAMD9 SP110 TACSTD2 TAP1 TDRD7 TNFRSF14 TRIM38 UBE2L6

Column: 41467_2018_8153_MOESM4_ESM.xlsx-Sheet1-Unnamed_4
Caption: mostly depending on subcellular localization and the nature of molecular interactors (DNA, RNA, and proteins)3**1**  Supplementary Data 1
Genes (48): CLDN1 CYSRT1 DAPK1 EPSTI1 FICD GCHFR GDF15 GRAMD2B H1-2 H2AJ H2BC11 H2BC12 H2BC5 H3C4 H3C7 H4C8 HERC5 HERC6 IFI27 IFI6 IFIT2 IFIT3 IRF7 IRF9 ISG15 LACTB2 MAFF MXD1 NEU1 NINJ1 OAS1 OASL PARP10 PARP9 PLAAT4 PLAC8 RIGI RRM2B SAMD9 SP110 TACSTD2 TMEM62 TNFSF10 TP53I3 TRIM5 TTC32 UBE2L6 ULBP2

Column: 41467_2018_8153_MOESM6_ESM.xlsx-Sheet1-PSCAN_analysis_on_LEADR-core_up_genes
Caption: a significant enrichment in the consensus sequences of several IRF family members (Supplementary Data **3**)  Supplementary Data 3
Genes (137): BARHL2 BSX CDX1 CDX2 CEBPA CEBPB CENPB CTCF DLX6 E2F2 EBF1 EN1 ESR1 ESR2 ESX1 FOS FOSL1 FOSL2 FOXB1 FOXC1 FOXC2 FOXD1 FOXD2 FOXF2 FOXG1 FOXI1 FOXL1 FOXO3 FOXO4 FOXO6 FOXP1 FOXP2 FOXP3 GBX1 GBX2 GSX1 GSX2 HESX1 HEY1 HEY2 HIC2 HMBOX1 HNF1A HNF1B HNF4A HOXA10 HOXA13 HOXA5 HOXB13 HOXB2 HOXB3 HOXD13 IRF1 IRF2 IRF7 IRF8 IRF9 ISL2 ISX JDP2 JUNB JUND KLF13 LBX1 LBX2 LHX2 LHX6 LHX9 LMX1A LMX1B MAFF MAFG MAFK MAX MEF2B MEF2D MEIS1 MEIS3 MGA MIXL1 MNX1 MSX1 MSX2 MYBL1 MZF1 NFAT5 NFATC1 NFATC2 NFATC3 NFE2 NFE2L2 NFIA NFIC NFKB1 NFKB2 NHLH1 NKX3-2 NOTO NRL POU4F1 POU4F2 POU4F3 POU6F1 PRDM1 PRRX1 RARA RAX RAX2 RELA REST RFX5 RUNX2 RUNX3 SCRT1 SCRT2 SHOX SOX8 SOX9 SPI1 SRY STAT1 TBP TBX1 TBX15 TBX4 TFEC THAP1 UNCX USF1 VENTX ZBTB18 ZEB1 ZIC1 ZIC3 ZIC4 ZNF354C ZNF410
